Paper: PMC8292420
Source: Rummagene, which extracts columns of genes from supplementary tables. Genes are given as human symbols even where the study used another organism, and not in the table's order.

Column: 41598_2021_94064_MOESM7_ESM.xlsx-Sheet1-Unnamed_4
Caption: cell to cell communication and cell motility (Fig. 6 and Supplementary Tables S5 and **S6**)  Supplementary Table S6
Genes (316): ZNF398, PLA2G6, UNC93A, ADAMTS12, SEPTIN11, CALR3, SLC4A1, BAP1, KRT83, ZNF765, BHLHE40, NBL1, MEGF9, PFKFB2, MDGA2, RFX6, POMT2, IL16, ACAD8, COL12A1, HCAR3, ITPR1, MAT2A, LIPH, NDUFA10, RARRES2, SLC6A4, DCTN5, SLC19A1, ANKRD12, LEP, SALL2, CADM1, RBM14, ADRB3, ATF5, OR5H15, CETN3, CD209, MMUT, DPH6, ADM5, B3GNT2, USP24, FAM8A1, VPS9D1, SNX20, FBXO10, RFX2, RECQL4, SNX31, ERGIC3, KCNC3, ZBTB38, TYRP1, PCSK4, CLEC18C, NKAPL, ANAPC1, GOLGA4, ATP6AP2, DGCR8, KATNAL1, SQLE, KNTC1, NWD2, CYP4A22, SYT6, PCNX1, ZNF678, GRIN3A, ZDBF2, AEBP2, ARHGAP25, CLDN18, EAF1, AP3D1, FARS2, TLE1, SZT2, DOCK1, ZFX, FOXD4, MROH8, H1-1, MIA3, HOXA11, COXFA4, ACTN1, ZNF595, MICALL1, MROH6, RFX5, WDR7, MAPKAPK5, ANTKMT, MATK, OR1E2, SOBP, FBXO4, RAB40C, MARCHF11, DGKQ, ING5, CX3CL1, ING4, RTN3, ZNF701, TAMALIN, ZC2HC1C, MEIOSIN, TALDO1, FAM114A1, ZFR2, ONECUT3, GBA2, EIF2AK2, ERN1, EOGT, SETX, MTAP, MYO10, ARHGEF10L, KRT80, OR10G7, IRX1, GCLM, SLC22A11, MS4A14, SMARCA2, DBNL, THAP4, CFD, ANGPTL5, CFTR, SDHD, CHID1, RBM25, FOCAD, SHBG, HERPUD2, PDXDC1, GAB1, FSD1, CCDC146, MSL2, BNC1, EXOC3, GRAMD2A, NEU4, KCNAB1, IFNA8, XPO5, SHC2, DPYSL5, OR4N4, ANK3, TRPM7, PSMD2, ZNF318, HAUS7, CRYBG3, ZNF106, EFCAB9, FUT3, AOC2, MYO9B, TDP2, PAM16, GIPC3, GOLT1B, JPT1, RPL22, CTU2, GRHL1, RANBP6, ERMP1, FBXO46, ATP2A3, ALG3, ZNF559, RLN2, PRKCH, TRPM2, LCOR, ETV1, DIP2B, DEFB119, MYO5C, PMS1, XPNPEP3, DMAC1, EPHA5, RBM4, PTBP3, SPPL2B, SSR3, WTIP, SRD5A1, TAOK1, RAD1, WNT7B, IL17RA, HPS3, MIER2, TECPR2, PAFAH1B2, PGR, ELFN2, KRT33B, ENOSF1, APLP2, C1R, AHNAK, WNK4, ZNF529, SPATA31H1, PLOD3, NDUFS3, SURF1, LARP4B, ADGRL1, ASXL3, CPLANE1, CFAP92, ACSBG2, RASGRP1, PRKAG3, HELZ, SPHKAP, NACA, SNAPC2, FAM169A, SPMIP9, CROCC2, PLA2G4D, KLHL8, ACAD11, AMOTL1, KIR2DL3, ZNF98, ZNF704, PLS1, BLOC1S3, RNASE6, OR10G2, TSPEAR, SYNPO, RSPH6A, HYOU1, COL5A1, DENND5B, TLCD5, YY1AP1, ZBTB5, DCN, CDX1, NIM1K, NANOGP8, CORO7-PAM16, CCDC15, L3MBTL4, HIF1A, TELO2, FUT5, DSP, ZNF502, RAB32, ARHGAP44, C1orf21, CFHR4, BRSK2, POFUT1, GKN1, ABHD13, STXBP4, KRTAP4-11, LARGE2, SDK2, LRRC8E, IFI44, CYP2D6, CNNM4, HECW1, GNL3L, MFGE8, TOP3B, PRX, TRIM4, ANKLE1, FBXL7, SPEF2, XPR1, TGFB1I1, ZMAT1, PLIN2, LAGE3, PGM2L1, GCNT2, TADA2B, ITIH1, NEK8, EHD1, ZNF572, JHY, LURAP1L, C19orf84, CCR9, FREY1, PPL, IFITM5, NRXN2, MRPL34, MAN2B2, KIF4A, SLC25A22

Column: 41598_2021_94064_MOESM8_ESM.xlsx-Sheet1-Unnamed_5
Caption: (p.Leu2168Phe), APC (p.Ser338Tyr), KMT2C (p.Gly315Ser), CDKN1B (p.Met52Arg), NOTCH1 (p.Arg353Cys) as possible drivers (Supplementary Table **S7**)  Supplementary Table S7
Genes (6): CDKN1B, NCOR1, KMT2C, APC, NOTCH1, TP53

Column: 41598_2021_94064_MOESM5_ESM.xlsx-Sheet1-Supplementary_Table_S4_AA_ESCC_SNVs_and_short_InDels_that_were_previously_identified_and_listed_in_COSMIC_database
Caption: 34 noncoding or synonymous variants previously described in ESCC in COSMIC database (Supplementary Table **S4**)  Supplementary Table S4
Genes (46): GPR148, ADAM19, METTL22, AHNAK, ADAR, FBXO10, TP53, COL14A1, GIMAP1, HSPA1B, CLGN, PRDM9, LY9, LILRA6, SLITRK3, FABP4, ARHGAP5, PPHLN1, CLCN1, IQCJ-SCHIP1, MOV10L1, MTHFR, MUC21, CSHL1, ITIH5, OR4C5, CYTL1, CYP2A6, TPD52, ZNF780B, ZFP36L2, PTAFR, SLFN13, NPIPB2, CEACAM5, OR52D1, PIGT, UGT2B10, ZFHX4, CASP1, ZNF208, TEKT3, PCDHB10, CGN, ADAMTS12, OBSCN

Column: 41598_2021_94064_MOESM6_ESM.xlsx-Sheet1-Supplementary_Table_S5_SNVs_were_predicted_to_have_high_CADD_scores
Caption: pathway, apoptosis, cell to cell communication and cell motility (Fig. 6 and Supplementary Tables **S5**)  Supplementary Table S5
Genes (1628): CCDC180, RBM14, SCN4A, FCGR3B, DPP10, FOXRED2, OR5AC2, TCFL5, IFFO1, CPNE1, CERT1, ADRB3, FMNL1, OR52D1, TENM1, KIF5C, PLXND1, TRIM74, PRKCE, CA1, HSPA6, AGBL2, KRT32, NMBR, STON2, QNG1, ADAMTS12, CHTOP, SUSD3, DOCK10, C7orf57, OR2B11, PSAPL1, NAALAD2, ZNF777, CLMN, PLXNA4, EBF4, PPFIA4, PCDH17, KRTAP5-11, ATP1B2, SPINK5, SLC4A1, EXOSC4, CADM1, GLI2, EPHA5, IGF2BP2, MOGAT1, RELCH, LY75-CD302, TRIP6, FOXO1, UNC5CL, FOXD4, NR2F1, TLR6, DAGLB, ERCC6L2, MRGBP, MYO3B, DCLRE1C, MRTFA, MGAT5B, SDR42E1, PTPRH, LRRK1, MATN1, ARHGEF12, MOGAT2, PHLDB2, COL27A1, KDM4E, AMTN, MEIS3, TUBGCP6, AGAP2, UGT2B11, STK36, TAF4B, TP53TG5, KRTAP3-1, ZNF479, HEYL, DFFA, TTLL8, SAXO2, RHD, TTLL10, RGS11, VWDE, CARF, C5orf15, PDLIM5, WRNIP1, MYOM2, GALNT15, STK4, NSMCE3, RBP3, JPH3, RAB3GAP1, OTUD4, SPEN, DHRS4L2, SLC6A1, CADM2, SVIL, LBR, NT5E, TENM4, FHL3, ATP13A3, CTNNB1, WDR62, TXLNA, ATP2A3, AFDN, FZD6, COL12A1, ZNF536, OR5H15, RPF1, GJA1, TRANK1, PROM2, DNAH7, HDX, ZBTB20, FJX1, TRMT61B, NBPF1, ARPP21, DDIT4, MICA, MUC12, ZSWIM8, IPMK, DYSF, SEPSECS, LIG1, HYCC2, STXBP2, ZNF326, MBD6, ROMO1, FZD2, ZBTB7C, COBLL1, PTCH1, OR4C5, INTS2, PIAS3, COG6, KLHDC7A, CCDC148, LMLN, LTK, CUBN, KLK14, SPEG, JMJD7-PLA2G4B, KCNJ11, CAPZB, FREM2, IVL, SH2D6, TRIM61, OR4C11, SLC9D1, KIRREL1, ADAMTSL1, STX6, PROKR2, ANKMY1, TINAG, FASN, GPR3, OR6C1, NSMCE2, TYRP1, HNF4A, USP43, MN1, SVEP1, CLOCK, ESF1, PRP4K, AJAP1, TEKT5, GAL3ST2, MIPOL1, GALNT6, CAMK1D, IRS4, SEC31B, KANSL3, GPRC6A, USP6, CORO6, OR5J2, ATAD3C, PCNX1, DSG1, SLC25A17, AQP5, UTP20, PCDHB12, CLEC4D, ABCC2, OR4N5, NOL4, HLTF, OR4D5, SLCO5A1, RAC1, NAA60, CIMIP1, F13A1, SKIL, SGSM2, CASZ1, NFIA, PITRM1, DNAJB12, BCL2L13, DGKG, HOXD8, HS3ST1, NSUN4, MMP2, ZNF492, HCN3, CTDSPL, TMEM132D, CC2D2B, PSD, CTSL, PPARGC1B, PXDNL, GALNT11, TLR1, KCNJ15, SIGLEC1, VWA7, MTUS1, RECK, BIN1, PLIN4, TNXB, MACF1, LHX8, POLR1E, MAST2, OR4N4, ANAPC16, SERTAD2, PIGX, NRAS, IARS2, SORBS2, SMG6, IGSF9B, OSBPL1A, RASGRP2, NOLC1, MGAM, C1RL, PCDH1, GOLGA6L4, ARID3C, GRIA4, BAP1, DYNC1LI1, MAP3K3, EPS8L1, LRIG1, CSRNP2, TMEM53, FOXO3, CCDC186, ENOSF1, BTN2A2, TRAPPC8, SLC44A5, ANK3, PGAP4, SYNPO2L, PXN, HOXD10, TBKBP1, SEC24B, CEP131, CRB2, FMO1, ALOX12B, FAM186A, HAPLN2, KRTAP24-1, SYDE2, TMEM74B, OR52E4, AGL, NRDC, MAML2, VSTM2L, C6orf163, DDRGK1, LUC7L, KIRREL3, FRS3, NUP214, ARHGAP15, NBEA, DUOX1, RNF43, LPA, NIM1K, WASHC2C, COL22A1, KCNS3, FAM135A, ERCC6, HYCC1, DNAH9, JUN, DEPDC4, DNAJB11, EFCAB12, C5, HELZ2, ERC2, DNAJB1, CCN2, CLSTN3, IRF2BPL, ZNF300, BCAR1, AJUBA, ARHGAP29, FBXL7, ARID3B, EPX, RAB3IL1, DNAH10, TDRD6, GSTM5, PABPC1, CCDC30, PYGB, OR6V1, ASRGL1, NPPA, PPP3CA, EML4, HSPG2, CBY3, MOK, H3-7, LUM, CYB5R1, MRPL45, SLC39A10, OPTC, NHSL3, DENND1C, SIRPB1, EML3, CPEB4, CYB5R2, CALD1, CYBA, MDN1, BHLHE41, ENPEP, P3H4, OR10AD1, PLK1, MTHFR, ABCC5, TFAP4, PANX3, KLHDC7B, PGS1, DNAH11, SYT15, ARHGEF19, YY1AP1, MYO7A, OR4C6, ATP10A, C8orf74, GLIS3, SCYL2, BORCS5, SMOC2, TSC22D2, ZNF638, GLMP, HSP90AB1, RGPD8, IGF2R, CPLANE1, MYH13, SPRY2, SNX25, PTX3, KMT2D, CFTR, HSPB9, LDLRAD2, FLG, GCGR, THEMIS, LEKR1, SATB1, TGFA, CNBP, DISC1, ACIN1, FSD1, HERC4, UNC5C, WFS1, BAHCC1, SPRED2, NCOR1, PLAGL1, AHNAK, SYT8, HDC, RPS6KC1, POLL, ITGA11, PRKCSH, SOX13, ARID2, RAB42, CFP, MEAF6, NAV1, OTOG, C20orf173, CRYBG3, GRM8, PIGT, KIF1A, STAC, ITGA3, NFE2L2, TTC7A, C4B, CELSR1, ASCC3, CGB5, UBE2H, PITPNC1, SEMA6C, SEMA3C, DIPK1C, SEC24D, UTP6, SF3B1, ERGIC1, ESPNL, MYBPC3, HEXIM2, ZNF70, MOGS, STXBP5L, MATK, OR2H1, MICAL3, HGFAC, SLC32A1, MAN2B2, EXOC8, ZSCAN12, METTL22, SLC1A5, COL13A1, WNT6, NRG3, ZFYVE26, MYO9B, VPS26C, TG, ANTXRL, SALL1, NBPF9, PHKG2, DENND2D, GRIK2, ZNF611, ATP2A1, ADAMTS16, RNASEK, HDHD2, OR6Q1, MFHAS1, ACLY, ZNF728, ZNF418, GCN1, SARDH, HDAC11, ZNF804B, GPRIN2, BAMBI, RIIAD1, CLCN2, SMIM3, CR1L, GABRP, TRAT1, DNMBP, HIVEP3, MBOAT7, NDUFA5, XRRA1, MXD1, PLXNA2, KIF4B, NOL7, STIM1, KLHL41, GPATCH4, RAB11FIP1, ATG4D, CROCC, ZC3H13, UGT1A3, FBXO41, VPS16, RECQL4, FGFR1, ADGRE2, LYST, SCN11A, STAT1, C5orf52, SERPINB4, CDH10, ACTB, DNAH17, BCL9, TMIGD3, SYS1, PARVB, SYNE2, OR51E2, SPATA6L, GLG1, PLEC, ACKR4, EIF4ENIF1, TYW1B, TFG, NAV2, ADGRG4, DCTN1, CLVS2, PRMT6, PCDHGB2, ZNF474, PIP5K1A, MRGPRX4, MFNG, SECISBP2L, CRACD, VPREB3, GFM2, DCBLD2, NFE2L3, STAB1, BRCA1, RASL10B, RTKN2, TUSC2, DUSP23, ADAM19, LRP12, HIF1A, ROBO2, PDE4DIP, CLBA1, LRRFIP2, KCNK6, CHST11, ZNF2, TXNDC12, ERCC3, ZNF93, SEC31A, WDFY1, GAD1, SMARCA2, OMG, RP1L1, LHX5, EDEM3, PLEKHA7, TIMCC, GATA4, NKAIN3, PPL, ADD3, COL11A2, OR51I2, CLEC6A, GLP1R, RCBTB2, PARD3, ITGAX, FHOD1, BFSP2, FCGBP, ARHGAP24, EPHA2, ABCB5, LETM2, WDR90, DCP2, TSLIG1, CCDC149, PSD4, RUSC1, TARDBP, CLSTN2, NID1, KRTAP8-1, ARFGAP3, MSTO1, ORC3, SLC29A4, SLC2A9, NSUN5, NOTCH2NLA, NUP98, GAL3ST4, SAFB, RFX6, CR1, PSG6, ZNF57, LAMA2, NLRX1, POLR1A, KIF1B, SF3B3, POLQ, CCSER1, TBX10, TUFT1, PTX4, RBM12, ATOSA, NKX6-3, MYLK2, CROCC2, MRPL15, ATCAY, DOCK7, SLC6A20, RAB6C, RELT, ERMN, ATP8B4, ARHGAP5, C1orf122, ZNF620, RNF217, CLDN6, MBLAC1, PLOD2, POTEM, CCDC141, GJB7, RNF133, ADGRA2, TANGO2, SLC17A5, PAPLN, DNAH12, SACK1H, PTPRCAP, PPP3R1, CYFIP1, ANKK1, CALML3, WDR7, ZFP42, WDHD1, MAP3K14, STAB2, RTRAF, ELAVL2, DBNDD2, CLCNKB, CIMAP2, HNRNPA1, SLC25A53, EVC2, NXPE3, SH3PXD2A, TAF6L, NDUFS3, GMPPB, VPS13B, PTPRF, CEP68, JRKL, ETV5, CTNNA3, CCNB2, ADAM22, PTP4A3, ASAH2, ZAN, VIL1, SIMC1, GH1, MTO1, SYNPO2, KRT83, EPPK1, GTF2H1, TCIM, NECTIN3, OR4C15, VPS13A, AIRE, SMPD1, CLDN4, SLC50A1, SQLE, HCN2, ITCH, MAP3K11, KIAA2013, FAR1, LIN7A, IRF2BP2, DSP, HHLA1, FBXL17, TAP2, TMEM150A, SCNN1A, ZFP36L2, UBR1, PDXDC1, PCDHA7, ADAMTS9, IGSF9, COMMD5, ABT1, CSAD, CUL9, EPHB4, GPRIN1, C19orf47, LMO3, TRPV4, NR5A2, PCDH18, ZNF446, CEP192, CYP1B1, ULBP2, C19orf67, OR2M2, SHOX2, GRIN2C, ANK2, MYADML2, IFNA13, SPATA31H1, SLC11A1, GALR2, EPG5, ZHX3, PDE1C, CNTNAP5, SCN8A, ID3, MAPK8IP3, SNX17, EPHA1, MSANTD3, DLC1, ZNF143, RPP38, TCHHL1, SLC4A9, RTN3, SIAE, CLEC14A, MSI2, TTLL4, LMO7, TKFC, TMEM175, ZNF585B, HGF, WDR31, GALNT14, OR1F1, LDLRAP1, TMC3, GRIN3B, JCAD, OR8I2, ENTR1, NPC1L1, RPP30, WDR87, HS2ST1, NAT10, ELAC2, SAT2, LEPR, GOLGA6C, DOK7, ARHGAP21, HSPB2, DPY19L4, LRP1B, RSPO2, ZP3, SLC25A30, NEU4, GEMIN4, MAGI1, KIF26B, ANXA1, SOWAHA, PHF7, DZIP3, SMAP2, KATNIP, SLC30A6, CCDC177, NPC1, IWS1, ZDHHC11, KRT6B, ELAC1, EHD3, PPP1R15A, IPO13, ERVMER34-1, TMPRSS11E, ZFHX3, NCR3LG1, SALL2, GTF3C1, MEIS2, OR1E2, NOTO, SEC16B, SACK1B, PRDM1, GOLT1B, PCDHGA11, TANC2, CFAP184, GOLGA2, MYRIP, NBN, SPAG17, FOXD4L1, DMRTB1, CERK, TP53, LMNA, TLE3, FPR2, ACSM2A, GTF2H2C, KIFC1, OR2M7, ZNF547, TYRO3, OCIAD2, APC2, TPTE, ZNF221, TOP3B, NEK8, CHD5, NAPSA, VPS51, CMIP, OR8U3, NCOA2, FAM13B, ETV3L, CEL, OR2L2, ADD2, HSF1, WT1, PRR29, OR51G1, TRMT1L, NRXN3, TTN, OR6C76, ZNF469, OR4D2, SRI, DDAH2, LYPLA1, CDC20B, ARID1B, GORASP2, CASKIN1, LOXL4, ST8SIA6, CCKBR, GULP1, HMCN2, RHBDF2, CD163L1, JAG1, GALNS, TCEA2, CSNK2A1, KRT74, SCRN2, PEG10, EFR3A, PLCH1, CLSPN, C2CD3, SCCPDH, LARGE2, PCNX4, FOXP2, RHBDD1, ADAMTS10, PSMA4, UNC80, MYO1B, GLRA3, EME2, TNK2, ZNF831, PTK7, ADGRA1, KRTAP1-3, PRR14L, SERINC2, DALRD3, LCOR, HARS1, PLCZ1, MMP16, OR2T3, PRUNE2, NAPA, WFIKKN1, ABCC10, DDX28, PPTC7, BRINP2, FBXO43, CCDC33, DENND4A, ZMYM4, HIVEP1, ANKUB1, TMEM108, FUT6, SLC2A5, MYOM3, RTN4IP1, POP4, COL6A2, SUSD2, NLRC3, APOB, ZMYND15, NXPE2, DNAJC6, UFC1, NLRP14, AKAP6, RAB1B, OR4K5, TXNRD1, SMTN, ABCB1, CHD9, ATOH1, PCDH9, ANKRD35, CNOT10, LRR1, EXTL1, NADSYN1, UFSP2, IGF2BP1, C1orf210, CDADC1, KCNMA1, CFAP91, PCDHB7, KRTAP1-1, LPIN3, SLC12A7, ITGA7, KAZN, CEACAM5, CCNG2, MORN1, ARHGEF7, SYNPR, TALDO1, VSNL1, SPATA20, ZNF594, OR8D4, CSNK1A1L, SEC16A, FBXO30, PHTF2, MATN2, HSD17B12, SIPA1L2, DYNC2H1, ANKRD34B, CUL7, ERBIN, CIP2A, OTOGL, SMARCD2, DST, AMOTL1, CEP41, HHEX, EFHC1, SACS, PFKP, BICD1, PLCB2, EIF5B, DCAF8, SCN5A, SDK2, KLHL21, AKAP3, ANKRD26, EIF4A3, RPTOR, EFHB, LIMS1, NDUFB5, VGF, C6orf132, SKIC3, AZIN1, OR4A47, BTBD8, CCDC92, CIMIP5, CENPC, APOBR, VWA2, ROS1, SHBG, RPL3, RYR2, TRMU, PTPN13, C11orf24, CSMD1, CD36, CNGA4, BBS7, MDGA1, HOXA13, IFT57, MPP7, TESPA1, PASK, CREBRF, OR5M11, FAM131C, DPP9, MOCS1, SLC35F3, NOL8, PHF1, NADK2, EIF2S3B, GMFB, NRAP, CFAP46, ZMYM1, GPR65, PI15, CARD14, SEPTIN10, GPA33, BARD1, RNPS1, RGL4, RERG, TCN2, MRAP, EFCAB5, PSME3, CAPN13, ZSCAN16, NBPF12, MROH7, CDCP1, GFOD2, ZNF614, RADIL, SLC4A8, EXD3, MYO10, ATAT1, TROAP, C4orf50, CEACAM20, SUB1, RAB18, HTR3D, CCDC77, CHRNA1, ZC3H4, ZNF626, OR2T2, IGSF22, CPD, CNTN5, APOBEC2, GBGT1, MIDN, OR10H4, ZFHX4, ATP8A1, ACSM3, EPRS1, GOLGA4, OR52M1, SLC4A11, FDXACB1, RPL10L, SHQ1, VPS26B, UBQLNL, ZNF550, CXCL6, OR4B1, NEIL3, CLEC4F, CNPPD1, DIP2B, PNLIPRP1, OPLAH, ITPRID1, GABRA4, UBR5, DNAH3, TMEM88, USP42, MAF, BLTP1, PSMD7, DNAH1, LRRTM4, ZNF337, RNF213, RGR, SERPINE1, EPHB1, ZBTB18, TECTA, ATN1, ASH1L, NPHP3, SULT1C3, FASTKD1, LRP4, OR11H1, NUMB, FCRL6, SEMA6D, PM20D2, MERTK, SLC26A11, CCDC85B, TFAP2A, NBL1, PTDSS1, FCMR, ENGASE, FBXO45, PRNP, GLRB, SLF1, MDC1, CRYGB, HMCN1, KRT6C, CUX2, KRT34, TRIM9, CCDC178, BHLHE40, MTTP, PMP2, VPS41, PEF1, PARP8, RASA2, TTLL12, DCHS2, FHIP1A, RAPGEF2, BCO1, OR2L3, CCDC158, HELQ, CNTN4, H3-3B, IER5, CNTN6, NUP188, PRPF40A, ASTN1, CATSPERB, SCMH1, CILP, GTPBP3, MAST1, FBXW10B, IPPK, FBP1, NHSL1, MAP10, ZFYVE28, TGDS, NOTCH1, PYGM, TPD52, ZNF705G, CELSR3, DUSP5, SOWAHC, NID2, PWP2, CELSR2, MYPN, CAVIN2, SH3RF2, NWD1, LRIG3, NDUFB4, PADI3, ZNF599, CHD4, DNA2, RRP7A, PIGV, FIGN, TCP11L2, PTBP2, MUC22, EPN3, SGSH, CUZD1, NFASC, ASPG, CFAP36, MEIS1, CTU2, OR4K13, CDKN1B, SZT2, MTFMT, DEF6, C2orf81, TUBB8B, JADE2, PRR19, GZF1, GPR83, LRTM3, GPAA1, CNGA3, CASKIN2, EPHA10, MPHOSPH9, C4orf54, CATSPER3, CLIC5, TRIM3, TMEM143, MAMDC4, NPHS1, LAMB1, GRID2, CHRD, HOXB6, ZNF98, MST1R, SGCE, OR4N2, TTLL9, AGAP3, FRAS1, SLC12A8, GASK1A, FABP7, PTGDR, LRRC61, RGS3, FER1L6, TOGARAM1, ATG9B, HR, DLG2, JAK3, OR51A2, GPANK1, PCDHGA3, AGBL4, ABCA12, GDAP1, NEURL1, ZNF142, CACNA1C, BRSK2, CHD7, TRIM35, KRT6A, TBCEL, TGFB1I1, ATXN1, GRAMD2A, ATP2B2, CYP11B2, CFAP57, CRYBG1, FAM107A, STT3B, SLC27A6, PPP1R9A, OR4C46, MIER2, TICRR, PGAP6, KIF17, SLC25A3, ASPM, VWA5B1, TMEM272, KICS2, SHANK1, LRG1, DOCK6, SLC26A9, SORBS3, NECAP2, LSM14B, PITX2, WAPL, CYP21A2, SPACA3, FAM193A, RRBP1, TDRD7, BCL2L12, TMEM221, UNK, KLHDC4, LEAP2, ANKRD11, MOV10L1, IFITM5, ANKEF1, GOLGB1, KCNH8, FANCC, SPAG9, CCDC43, ABLIM3, PAPOLA, DNAJB8, LDLR, LAMB3, PTPRS, CEMIP, TBX18, ADGRF1, NCAPD2, TFPT, DDB1, NTSR1, CSMD2, ZDBF2, PLOD3, ALLC, WDR11, CNOT2, SYNE1, SACK1C, ANTKMT, STAT6, NEFH, CP, VCX3A, KNTC1, ATP10D, AP1AR, ANO5, UQCC4, ARFGEF1, GSTA3, MYH1, SMCHD1, FAM120A, PEX14, IARS1, KRTAP9-1, FIBIN, ERN1, CGN, USP5, ACSM1, LCN10, COL6A6, RORA, LCE2C, ACSBG2, C6orf62, TMEM59, DOP1A, AMOT, WNT9B, SOX11, MEX3B, XPO5, CAD, PRPS1L1, DDR1, PELI1, MUC5B, KCNAB2, MYH4, TRH, PLB1, ELAVL3, NCAM1, PUM1, ADPGK, REPIN1, TRIM51, PRDM2, IDO2, UPK1B, NFKBIZ, APC, QSER1, TESK1, COPG2, LYPD4, APBB3, DDI2, FKTN, LTO1, KLF6, RUBCN, IQUB, AIPL1, OR4X2, CDHR5, BSX, PDIA2, RAI1, TNPO2, KRTAP4-1, METTL21A, CHID1, RNF26, PLEKHH1, PHACTR2, TREML1, ZNF678, ME3, CEP44, ARHGAP22, HOXD3, FNDC1, CTSE, ANKRD53, RUNX1, RNF169, TMEM82, TRAM1L1, ZNF839, FLRT2, ADAMTS5, HERC1, LCLAT1, FLII, FOXJ3, NMRAL1, DHX30, SOCS4, KRTAP5-8, POFUT4, KIF13A, ALG3, PHC3, TBC1D22A, NTRK3, TCF7, USP31, AP1G1, TMEM260, MUS81, CXCR1, TLE1, VWA5A, KIF15, IL17RA, SCN2A, H1-1, MACC1, RCVRN, TEX15, NLRP12, MROH2B, CAMK2D, TUT1, APCDD1L, TMEM178B, OBSCN, AFF2, GGN, TIGD6, EMC2, PTHLH, RBM4B, MGAT2, DACT3, USP35, TOPAZ1, PERP, NHERF2, KCNK17, TACC2, NABP2, GALNT8, SYNM, HADH, RNF138, AGMO, DEFB119, DLL1, ADGRV1, CCDC134, DCPH1, ATP10B, RGPD4, ICE2, NOD2, FUT2, CFAP299, PTPN3, UGT3A1, CDC42BPA, SFMBT2, DLL4, PCDH15, RASAL3, PRDM6, SLCO2A1, NCAPD3, OR10K1, DBNDD1, MEI4, POU4F2, DHX34, ARAP1, RRP1B, TPRG1L, SCN10A, MUC4, NBPF10, EHD1, SLC46A2, HEATR1, INTU, AGFG1, KMT2C, MRTFB, PCSK4, MKI67, ADGRL3, SLC66A3, MLIP, DUSP22, GLYATL3, DSG4, ZNF674, ITPR3, GPRIN3, DNAH8, AHNAK2, BRWD1, ARIH2, FCRL3, DISP1, TLR3, GALNT9, CPEB2, ADAMTS20, MCM10, CLCA1
